Gene lists read by software from the paper's tables and supplementary files (Rummagene). Names were converted to human gene symbols, whatever the organism studied; row order is not kept.

Genes (15): ALDH3A1, CA12, ENAH, FES, FOSB, FOXO1, LTA4H, MAEA, MAGED1, MAX, PGF, PLIN1, SMAD1, TOP2B, YES1
Column: mat-71-0823.nxml-Table_3-Unnamed_0

Paper: PMC12462677
